Paper: PMC12570997
Source: Rummagene, which extracts columns of genes from supplementary tables. Genes are given as human symbols even where the study used another organism, and not in the table's order.

Column: idr-18-5499.nxml-Table_1-Genes
Genes (20): ABO, ACE2, DPP9, EFNA4, ELF5, FBRSL1, FOXP4, FUT2, HLA-DRB1, IFNA10, IFNAR2, KANSL1, LZTFL1, MUC5B, SFTPD, SH3BGRL, SLC6A20, TMEM65, TRIM46, TYK2
